Paper: PMC3639270 (part 1 of 2)
Source: Rummagene, which extracts columns of genes from supplementary tables. Genes are given as human symbols even where the study used another organism, and not in the table's order.

Column: pone.0061547.s006.xlsx-gene_list-Associated_Gene_Name
Caption: top scored GO terms as cytosol, endoplasmatic reticulum, translation, and RNA binding/processing (Figure 4C, **Table S6**)  Lists of differentially expressed genes up-regulated under in vitro conditions, including the GO terms annotation and GO term clustering. (XLSX)  Click here for additional data file
Genes (593): ABHD11, ABR, ACIN1, ACLY, ACOT8, ADGRB2, AGA, AGTPBP1, AIG1, AKAP8L, AKIP1, ALDH16A1, ALG6, ANKZF1, ANO10, AP2B1, APAF1, ARFGAP3, ARGLU1, ARHGAP17, ARHGAP6, ARHGEF12, ARL15, ARL3, ARRB2, ASPN, ATF7IP, ATG4D, ATL2, ATP5ME, ATP5MJ, ATP9A, BAG3, BANF1, BAX, BCAP31, BCAS4, BCL7C, BECN1, BLMH, BPNT1, BRD2, BUB3, BUD13, C11orf58, C19orf33, C4A, C6orf89, CACNB3, CACYBP, CALD1, CALU, CAMK1, CAPG, CAVIN2, CCAR2, CCDC107, CCDC124, CCDC3, CCDC59, CCL19, CCL21, CCN1, CCPG1, CD2BP2, CD44, CDC42BPA, CDC42EP5, CDC5L, CDIP1, CDK11A, CDKN2C, CEP164, CGREF1, CHAF1A, CHMP4A, CHMP6, CHRDL2, CIART, CIB2, CIB4, CIRBP, CLEC3B, CLIC2, CLTA, CMTM7, CNN1, CNTLN, COG1, COL14A1, COL4A2, COLGALT1, COMTD1, COPB2, COPG1, COPRS, COQ2, COX6C, COXFA4L2, CPXM2, CRISPLD1, CRY1, CSK, CSTF1, CTSA, CXXC5, DALRD3, DBNL, DCN, DDOST, DDTL, DDX21, DEK, DHRS1, DHX29, DHX30, DIABLO, DKC1, DNAJB11, DNAJC10, DNAJC21, DPF2, DPM2, DPY30, DST, DUSP11, DYNLT3, DZIP1, ECPAS, ECSIT, EEA1, EFTUD2, EGFL7, EGLN2, EIF2S1, EIF3A, EIF3D, EIF3E, EIF3I, EIF3L, ELMOD3, ELOB, ELOF1, EMC6, ENAH, ENPP1, ENSA, EPHB4, EPHB6, EPS15, ERCC8, ERGIC2, ERLEC1, ERP29, ESYT1, ETFB, EXOSC2, EXOSC9, EZR, FADS3, FAM114A1, FAM32A, FANCG, FASTKD4, FBN1, FBN2, FBXO38, FDXR, FEZ1, FGD1, FIBP, FILIP1, FKBP4, FKBP7, FLAD1, FNDC1, FNDC3B, FOS, FOXN3, FSAF1, FST, G6PC3, GCHFR, GEMIN4, GFRA3, GLI2, GLIPR2, GLO1, GLRX3, GLRX5, GLT8D1, GMFG, GNB3, GNG10, GNG11, GNL3, GNL3L, GOLGB1, GOLIM4, GORASP2, GOSR2, GPANK1, GPR137, GPR143, GRAMD1A, GSDMD, GSK3A, GTPBP10, GTSE1, GUCD1, HACE1, HAX1, HEBP2, HEXA, HINT2, HJURP, HMGB1, HMGN3, HNRNPA0, HNRNPA3, HNRNPD, HNRNPDL, HNRNPH1, HPS5, HSP90B1, HTRA1, HUWE1, HYPK, IAH1, IDS, IFI27L2, IFT140, IFT27, IGFBP7, IGHMBP2, IK, IL11RA, INTS1, INTS10, INTS11, IQCC, ISLR, ITM2B, ITPRID2, JAGN1, JMJD1C, JPT1, KANK3, KIAA2013, KLC4, KPTN, KRTCAP2, KYAT3, LAMTOR1, LAMTOR4, LAPTM4A, LARP7, LCMT1, LGALS9, LIMCH1, LIN7A, LLPH, LONP2, LONRF3, LOXL3, LRP5, LRRC1, LRRC41, LUC7L, MAGED2, MAML1, MAN2B1, MAP1B, MAP2K2, MAP7D1, MAPKAPK2, MAST2, MBD3, MCRS1, MED10, MFAP1, MFAP5, MIA3, MICU1, MIEN1, MIIP, MINDY1, MMP2, MORF4L2, MPND, MPPED2, MRPL27, MRPL43, MRPL58, MRPS26, MRPS34, MSANTD3, MSANTD4, MYC, MYG1, NAA10, NAAA, NADSYN1, NAF1, NAXE, NCAM1, NCAPD2, NCAPG, NCLN, NCOA6, NCSTN, NDST2, NDUFA12, NDUFB11, NDUFB5, NDUFB7, NDUFB8, NEDD8, NELFB, NELFE, NENF, NFATC2IP, NFATC4, NFKBIL1, NHEJ1, NID1, NOL8, NQO1, NRDE2, NREP, NRG4, NSMCE4A, NSRP1, NUBP2, NUCB1, NUCLEOLIN, NUDC, NUDCD3, NUP43, NUP50, OCEL1, OCIAD1, OGN, OLA1, OLFML2B, ORC1, OSTC, P3H3, P3H4, PA2G4, PACS1, PAFAH1B1, PAM, PAPOLA, PARD3, PARK7, PCF11, PCIF1, PCSK7, PDCD2L, PDCD4, PDCD5, PDGFRL, PDLIM1, PEAR1, PEBP1, PER1, PES1, PEX16, PGAP3, PGBD1, PHC1, PHF1, PHF11, PI15, PI16, PIGB, PIGO, PIH1D1, PITPNM1, PKD2, PKIA, PLBD2, PLCE1, PLEKHG2, PLLP, PLOD1, PLP2, PLPP3, PMEPA1, PNKP, POLD2, POLD3, POLM, POLR2J, POLR3D, POLR3H, POMT1, POSTN, PPA1, PPFIBP2, PPIG, PPIL2, PPOX, PPP2R5A, PPP2R5C, PRCC, PREB, PRELID1, PREP, PRKAR1A, PRMT1, PRPF18, PRPF39, PRPSAP1, PSEN1, PSENEN, PSMD14, PTP4A2, PTPMT1, PTPN23, PXDC1, QSOX1, RAI14, RANBP1, RAP1A, RASL11A, RBM5, RBPMS, RC3H2, REEP4, RFESD, RFXAP, RHBDD2, RHBDF1, RHNO1, RNASEH2C, RNF123, RNF130, RNF167, RNF187, RNF25, RNPS1, RO60, RPAP1, RPL14, RPL28, RPL34, RPL39L, RPL9, RPN1, RPS10, RPS20, RRAGA, RSF1, RUFY1, RUSC1, RUVBL1, S100A16, SAFB2, SCRN2, SDF2, SDF2L1, SDHAF2, SEC14L1, SEC31A, SEC61G, SEC63, SEL1L, SEMA3D, SEMA4F, SEMA6C, SERGEF, SF3A3, SF3B2, SF3B4, SHISA4, SKIC2, SKIC8, SKIL, SLC35B1, SLC39A7, SLC7A10, SLU7, SMARCA4, SMARCB1, SMIM7, SMNDC1, SMOC1, SND1, SNX1, SPAG5, SPARCL1, SPATA20, SPATA7, SPATS2L, SPCS3, SPTAN1, SREK1, SRI, SRP72, SRPX, SRSF7, SRSF9, SSB, STAT1, STOM, STT3A, STUB1, STX10, SUGT1, SUMF1, SYDE2, SYNCRIP, TACC1, TARBP1, TARBP2, TAX1BP3, TERF2, THAP7, THBS3, THOC3, THY1, TLE1, TLN1, TMEM106C, TMEM42, TMEM87A, TMEM98, TOMM34, TOMM40, TP53RK, TPRG1L, TRA2A, TRAPPC3, TRIM45, TRIP11, TRIR, TRMO, TRMT1, TRMT112, TRMT6, TSEN34, TSG101, TSLIG3A, TSPAN11, TSPAN4, TSPO, TTC13, TTC7A, TTK, TUBGCP2, TUT1, TUT7, UBE2J2, UBE4A, UBL5, UBXN4, UBXN6, UFL1, UFM1, UNC119, UQCR11, UROS, USE1, USF2, VAMP4, VMO1, VPS16, VPS29, VPS41, WDR20, WDR24, WRNIP1, XRCC6, XTBD1, YIPF2, YKT6, ZBTB10, ZBTB44, ZMYM4, ZNF140, ZNF174, ZNF277, ZNF428, ZNF575, ZNF672, ZNF696, ZNF706, ZNF79, ZNF829, ZRANB1, ZW10

Column: pone.0061547.s006.xlsx-gene_list-Human_Ensembl_Gene_ID
Genes (885): ABHD11, ABR, ACAD8, ACADS, ACAT2, ACIN1, ACLY, ACOT8, ACP1, ACTA2, ACTR3, ADAM10, ADGRB2, ADGRE5, AGA, AGPAT1, AGTPBP1, AIG1, AK1, AKAP8L, AKIP1, ALDH16A1, ALDH3A2, ALG6, ANGPTL2, ANGPTL4, ANKZF1, ANO10, ANPEP, ANXA4, ANXA5, ANXA6, AP2B1, APAF1, APLP2, ARAF, ARFGAP3, ARGLU1, ARHGAP17, ARHGAP6, ARHGEF12, ARL15, ARL3, ARPC1B, ARPP19, ARRB2, ASPN, ATF7IP, ATG3, ATG4D, ATL2, ATP1A2, ATP5F1A, ATP5ME, ATP5MJ, ATP6V1E1, ATP6V1F, ATP9A, AURKA, B2M, BAG3, BANF1, BAX, BCAP31, BCAS4, BCAT2, BCL7C, BECN1, BLMH, BPNT1, BRD2, BTG1, BUB3, BUD13, C11orf58, C19orf33, C1S, C4B, C6orf89, CACNB3, CACYBP, CALD1, CALU, CAMK1, CAPG, CAPZB, CARS1, CAST, CAV1, CAV2, CAVIN2, CAVIN3, CCAR2, CCDC107, CCDC124, CCDC3, CCDC59, CCL19, CCL2, CCL21, CCN1, CCNB2, CCNY, CCPG1, CD2BP2, CD44, CDC42BPA, CDC42EP5, CDC5L, CDIP1, CDK11A, CDKN2C, CDO1, CENPS-CORT, CEP164, CEP290, CFL1, CGREF1, CHAF1A, CHMP4A, CHMP6, CHPT1, CHRDL2, CIART, CIB2, CIB4, CIRBP, CLEC3B, CLIC2, CLK1, CLTA, CMTM7, CNN1, CNTLN, COG1, COL14A1, COL4A2, COL5A2, COLGALT1, COMTD1, COPB2, COPG1, COPRS, COQ2, COQ5, CORO1B, COX6A1, COX6B1, COX6C, COXFA4L2, CPE, CPT2, CPXM2, CREB3, CREB5, CRISPLD1, CRY1, CRYL1, CSK, CSNK1A1, CSNK1G2, CSTF1, CTSA, CTSF, CTSH, CTSK, CXXC5, CYP4F8, DALRD3, DBNL, DCAF8, DCN, DDOST, DDTL, DDX21, DECR2, DEK, DHFR, DHRS1, DHRS4, DHX29, DHX30, DIABLO, DIRAS3, DKC1, DLD, DNAJB11, DNAJC10, DNAJC21, DNPEP, DPF2, DPM1, DPM2, DPT, DPY30, DST, DTNBP1, DUSP11, DXO, DYNLT3, DZIP1, ECHDC1, ECPAS, ECSIT, EEA1, EEF1B2, EEF1G, EFNA1, EFTUD2, EGFL7, EIF2S1, EIF3A, EIF3B, EIF3D, EIF3E, EIF3G, EIF3I, EIF3L, EIF4A3, EIF5A, ELK1, ELMOD3, ELOB, ELOF1, EMC6, ENAH, ENO3, ENPP1, ENSA, EPHB4, EPHB6, EPRS1, EPS15, ERCC8, ERGIC2, ERLEC1, ERP29, ESYT1, ETFB, EXOC2, EXOSC2, EXOSC9, EZR, FABP3, FADS1, FADS3, FAHD2A, FAM114A1, FAM204A, FAM32A, FANCG, FASTKD4, FBN1, FBN2, FBXO38, FCER1G, FDPS, FDXR, FEZ1, FGD1, FIBP, FILIP1, FKBP2, FKBP3, FKBP4, FKBP7, FLAD1, FMOD, FNDC1, FNDC3B, FOLR2, FOS, FOXN3, FSAF1, FST, FTH1, FUNDC2, G6PC3, GALT, GATA6, GATC, GATM, GCHFR, GEMIN4, GFRA3, GLB1L, GLI2, GLIPR2, GLO1, GLRX, GLRX3, GLRX5, GLT8D1, GMFG, GNB3, GNG10, GNG11, GNL3, GNL3L, GOLGB1, GOLIM4, GORASP2, GOSR2, GPANK1, GPR137, GPR143, GRAMD1A, GRB10, GSDMD, GSK3A, GTPBP10, GTSE1, GUCD1, H1-10, H2AZ2, HACE1, HADHA, HAX1, HBB, HEBP2, HEXA, HINT2, HJURP, HMGB1, HMGN3, HNRNPA0, HNRNPA3, HNRNPD, HNRNPDL, HNRNPH1, HOPX, HPS4, HPS5, HSP90B1, HSPB6, HSPD1, HTRA1, HUWE1, HYAL2, HYPK, IAH1, IDS, IFI27L2, IFITM1, IFRD1, IFT140, IFT27, IGFBP4, IGFBP7, IGHMBP2, IK, IL11RA, INHBA, INMT, INTS1, INTS10, INTS11, IQCC, IRF9, ISLR, ITGA5, ITM2B, ITM2C, ITPRID2, JAGN1, JMJD1C, JPT1, JTB, KANK3, KARS1, KCNJ8, KIAA2013, KIF23, KIFC1, KLC1, KLC4, KPTN, KRT19, KRT8, KRTCAP2, KYAT3, LAMB2, LAMTOR1, LAMTOR4, LAPTM4A, LARP7, LARS1, LCMT1, LDHA, LDHB, LGALS9, LIMCH1, LIN7A, LLPH, LMO4, LONP2, LONRF3, LOXL3, LRP5, LRRC1, LRRC41, LTAP1, LUC7L, MAGED2, MAML1, MAN2B1, MAP1B, MAP1LC3A, MAP2K2, MAP7D1, MAPKAPK2, MAST2, MBD3, MCRS1, MDK, MEA1, MED10, MEF2C, METAP2, MFAP1, MFAP5, MGP, MIA3, MICU1, MIEN1, MIF, MIIP, MINDY1, MMP2, MORF4L2, MPND, MPPED2, MRPL14, MRPL22, MRPL27, MRPL43, MRPL53, MRPL58, MRPS11, MRPS2, MRPS26, MRPS34, MRTO4, MSANTD3, MSANTD4, MSRA, MTCH1, MTDH, MYC, MYG1, MYH9, MYL12A, MYL6, NAA10, NAAA, NADSYN1, NAF1, NARS1, NAXE, NCAM1, NCAPD2, NCAPG, NCLN, NCOA6, NCOR1, NCSTN, NDST2, NDUFA12, NDUFA2, NDUFB11, NDUFB5, NDUFB7, NDUFB8, NDUFS2, NEDD8, NEK2, NEK6, NELFB, NELFE, NENF, NFATC2IP, NFATC4, NFE2L2, NFIC, NFKBIL1, NHEJ1, NID1, NNAT, NOL8, NQO1, NR1H2, NR1H3, NRDE2, NREP, NRG4, NSMCE4A, NSRP1, NT5DC2, NT5E, NUBP2, NUCB1, NUCB2, NUCLEOLIN, NUDC, NUDCD3, NUDT2, NUDT5, NUP43, NUP50, OCEL1, OCIAD1, OGN, OLA1, OLFML2B, ORC1, OSTC, OXA1L, P3H3, P3H4, P4HA1, PA2G4, PACS1, PAFAH1B1, PAM, PAPOLA, PARD3, PARK7, PCF11, PCIF1, PCSK7, PDCD2L, PDCD4, PDCD5, PDGFRL, PDIA4, PDLIM1, PDLIM3, PEAK1, PEAR1, PEBP1, PEPD, PER1, PES1, PEX16, PEX19, PFDN5, PFN1, PGAM1, PGAP3, PGBD1, PGK1, PGRMC1, PHC1, PHF1, PHF11, PHGDH, PHKB, PI15, PI16, PIGB, PIGO, PIH1D1, PITPNM1, PKD2, PKIA, PKN1, PLBD2, PLCE1, PLEKHG2, PLK2, PLLP, PLOD1, PLP2, PLPP3, PMEPA1, PMPCB, PNKP, PNPLA2, POLD2, POLD3, POLM, POLR2I, POLR2J, POLR2L, POLR3D, POLR3H, POLR3K, POMT1, POSTN, PPA1, PPFIBP2, PPIB, PPIG, PPIH, PPIL2, PPOX, PPP1CA, PPP2R5A, PPP2R5C, PRCC, PREB, PRELID1, PREP, PRKAR1A, PRMT1, PRPF18, PRPF39, PRPSAP1, PSEN1, PSENEN, PSMB4, PSMC1, PSMC2, PSMC3, PSMD14, PSME2, PTH1R, PTP4A2, PTPMT1, PTPN1, PTPN23, PUS1, PWWP3A, PXDC1, QARS1, QSOX1, RAB34, RAB7A, RAB8B, RABGGTB, RAE1, RAI14, RALY, RANBP1, RAP1A, RASL11A, RBM5, RBP1, RBP7, RBPMS, RC3H2, REEP4, RFESD, RFXAP, RHBDD2, RHBDF1, RHNO1, RNASEH2C, RNF123, RNF130, RNF167, RNF187, RNF25, RNPS1, RO60, ROCK2, RPAP1, RPL12, RPL14, RPL19, RPL23A, RPL28, RPL3, RPL34, RPL35, RPL36, RPL39L, RPL8, RPL9, RPLP2, RPN1, RPS10, RPS11, RPS13, RPS18, RPS2, RPS20, RPS27, RPS6, RPS8, RPSA, RRAGA, RSF1, RTCB, RUFY1, RUSC1, RUVBL1, RXRB, RYR2, S100A11, S100A16, SAFB2, SCD, SCRN2, SDF2, SDF2L1, SDHAF2, SEC14L1, SEC31A, SEC61A2, SEC61G, SEC63, SEL1L, SEMA3D, SEMA4F, SEMA6C, SEPTIN2, SEPTIN7, SEPTIN8, SERGEF, SERPING1, SF3A3, SF3B2, SF3B4, SF3B6, SHISA4, SHMT2, SKIC2, SKIC8, SKIL, SLC25A1, SLC25A20, SLC25A28, SLC25A4, SLC25A5, SLC30A7, SLC35B1, SLC39A7, SLC44A2, SLC7A10, SLC7A7, SLU7, SMARCA4, SMARCB1, SMIM7, SMNDC1, SMOC1, SMTN, SND1, SNRPB2, SNRPD3, SNRPG, SNX1, SPAG5, SPARCL1, SPATA20, SPATA7, SPATS2L, SPCS1, SPCS3, SPTAN1, SREK1, SRI, SRP72, SRPX, SRSF7, SRSF9, SSB, STAT1, STIMATE, STOM, STT3A, STUB1, STX10, SUCLG1, SUCLG2, SUGT1, SULF2, SUMF1, SYDE2, SYNCRIP, TACC1, TALDO1, TARBP1, TARBP2, TAX1BP3, TCP1, TERF2, TGFB2, THAP7, THBS3, THOC3, THRA, THY1, TLE1, TLN1, TMED2, TMED4, TMED9, TMEM106C, TMEM42, TMEM87A, TMEM98, TMSB10, TOMM34, TOMM40, TOP2B, TP53, TP53RK, TPM3, TPM4, TPRG1L, TRA2A, TRAP1, TRAPPC3, TRIM45, TRIP11, TRIR, TRMO, TRMT1, TRMT112, TRMT6, TSEN34, TSG101, TSLIG3A, TSPAN11, TSPAN4, TSPO, TTC13, TTC7A, TTK, TUBB, TUBB2A, TUBB4B, TUBG1, TUBGCP2, TUT1, TUT7, UBE2C, UBE2J2, UBE2N, UBE4A, UBL5, UBXN4, UBXN6, UFL1, UFM1, UNC119, UQCR11, UROD, UROS, USE1, USF1, USF2, USP8, VAMP4, VCP, VEGFB, VKORC1, VLDLR, VMO1, VPS16, VPS29, VPS41, VTI1B, WDR20, WDR24, WDR45, WFDC3, WRNIP1, XPNPEP1, XRCC6, XTBD1, YIPF2, YIPF3, YKT6, YME1L1, YWHAH, ZBTB10, ZBTB44, ZMYM4, ZNF140, ZNF174, ZNF277, ZNF428, ZNF575, ZNF672, ZNF696, ZNF706, ZNF79, ZNF829, ZRANB1, ZRANB2, ZW10, ZYX

Column: pone.0061547.s009.xlsx-Assou_gene_lists-MII_specific_transcripts
Caption: enriched GO terms from human MII oocytes and embryonic stem cells with our data (**Table S9**)  Comparison of significantly enriched GO terms from human MII oocytes and stem cells (Assou et al., 2009) with our data. (XLSX)  Click here for additional data file
Genes (1570): AACS, ABCA5, ABCB1, ABCB4, ABCB9, ABCC4, ABCD3, ABCD4, ABCF2, ABHD2, ABHD3, ABI1, ABITRAM, ABRAXAS2, ABTB2, ACBD3, ACD, ACE2, ACSL3, ACTL8, ACTMAP, ACTR2, ACTR3B, ACVR1, ACVR1B, ACYP1, ADAM17, ADAM19, ADAM8, ADAT1, ADCY7, ADCY9, ADD3, ADK, ADPGK, AFAP1, AFG2B, AGFG2, AGK, AHCTF1, AHSA1, AIMP1, AKAP1, AKAP13, AKAP4, AKIP1, AKT3, AKTIP, ALDH1A2, ALG13, ALKBH1, ALMS1, ALOX15, ALOXE3, AMACR, AMBRA1, AMD1, AMOT, AMPD3, ANAPC10, ANGEL1, ANK3, ANKRA2, ANKRD46, ANKRD6, ANKRD7, ANP32B, ANXA7, AP1G1, AP3M2, AP3S1, APAF1, APBB2, APC, APH1A, APPBP2, APPL2, AQR, ARAP2, AREL1, ARFIP1, ARG2, ARHGAP10, ARHGAP12, ARHGAP19, ARHGAP33, ARHGAP45, ARHGEF3, ARID4A, ARID4B, ARIH1, ARL1, ARMC1, ARMC8, ARMC9, ASAP2, ASB8, ASPH, ATAD2, ATAD2B, ATF2, ATG14, ATG2B, ATG5, ATP10D, ATP11B, ATP13A3, ATP2A2, ATP2B1, ATP2C1, ATP2C2, ATP6V0A4, ATP7A, ATP8A1, ATP8B1, ATRX, ATXN2, ATXN3, AUNIP, AURKC, AZI2, B3GALNT1, B3GNT2, B4GALT1, B4GALT3, B4GALT4, BACH1, BAG5, BAIAP2, BANP, BAZ1A, BAZ1B, BBIP1, BBS10, BBS4, BBS7, BBS9, BCL2L11, BCL2L13, BCL7A, BCL9, BCLAF1, BECN1, BFAR, BICC1, BICRA, BIN3, BIRC2, BLCAP, BLTP1, BLTP3B, BMP15, BMP2K, BMP6, BNC1, BNIP1, BPGM, BRAP, BRCA2, BRD1, BRD3OS, BRPF1, BRWD1, BTG4, BUB1, C10orf95, C12orf43, C17orf75, C1GALT1C1, C1orf174, C2CD3, C9orf40, CACTIN, CALM1, CALML4, CAMKMT, CAMLG, CAMSAP1, CAND2, CAPN7, CARMIL1, CASC3, CASP6, CASP8AP2, CBFB, CBLL1, CBR4, CBY1, CC2D1A, CCDC121, CCDC15, CCDC186, CCDC25, CCDC6, CCDC88A, CCND2, CCNG2, CCNJ, CCNO, CCP110, CCPG1, CCSER2, CCZ1, CCZ1B, CD164, CD36, CD83, CDC14B, CDC27, CDC37L1, CDC40, CDC42BPA, CDC42SE1, CDC45, CDCA3, CDCA4, CDH17, CDIP1, CDK12, CDK20, CDK2AP1, CDK2AP2, CDKN2AIP, CDR2, CDS1, CEBPG, CELF1, CELSR1, CEMIP2, CENPE, CENPI, CENPN, CENPQ, CENPS, CENPS-CORT, CEP104, CEP192, CEP290, CEP43, CEP57, CEP76, CEP97, CERS2, CERS6, CHAF1B, CHCHD7, CHERP, CHMP2B, CHST15, CHUK, CILK1, CIRSR, CKAP5, CLASP2, CLCN3, CLCN4, CLEC10A, CLEC4A, CLINT1, CLIP1, CLIP4, CLK1, CLN5, CLN8, CMAS, CMC2, CMC4, CMKLR2, CMTM6, CMTR1, CNBP, CNN3, CNNM2, CNOT4, CNOT6, CNOT8, CNPPD1, COA1, COBLL1, COG5, COPB1, COPS8, COQ10B, COQ8A, CORO2A, CORT, COX7A2L, CPAP, CPEB1, CPEB3, CPS1, CPSF4, CR2, CRCP, CREB1, CREB5, CRK, CRKL, CRYBG1, CRYBG3, CRYGS, CRYZ, CSDE1, CSGALNACT2, CSNK1G3, CSNK2A2, CSPP1, CSTF1, CSTF2, CTDSPL, CTNNA1, CTNNB1, CTNND1, CTR9, CUL1, CUL4B, CUL5, CUX1, CYP24A1, DAAM1, DAG1, DAPK3, DAPP1, DARS1, DAZL, DBR1, DBT, DCAF15, DCAF6, DCAF7, DCAF8, DCHS2, DCK, DCLRE1A, DCT, DDI2, DDX18, DDX19A, DDX24, DDX28, DDX3X, DDX4, DDX43, DDX49, DDX54, DDX6, DENND4C, DENND5B, DERL1, DET1, DGCR2, DHFR, DHX40, DICER1, DIDO1, DIP2A, DLG1, DLG3, DLST, DMAC2L, DMD, DMXL1, DNAAF2, DNAJB4, DNAJB6, DNAJB9, DNAJC13, DNAJC16, DNAJC25, DNAJC25-GNG10, DNAJC3, DNAL4, DND1, DOCK10, DOCK9, DOHH, DOK1, DOP1A, DPY30, DR1, DSN1, DUS4L, DUSP10, DUSP22, DUSP7, DVL2, DYNC2H1, DYNC2LI1, DZIP1, E2F1, E2F8, EBAG9, EDA, EDAR, EEA1, EFCAB14, EFNB2, EFR3A, EGF, EHBP1, EIF2AK2, EIF2S1, EIF4ENIF1, EIF4G2, EIF5, EIF5B, ELAVL2, ELF1, ELK3, ELOC, ELOVL2, ELOVL4, EMX1, ENPP2, EOGT, EP300, EP400, EPB41L2, EPB41L3, EPB41L4A, EPB41L4B, EPHA4, EPN2, EPS15, ERAP1, ERBB4, ERGIC2, ERI2, ERLIN1, ERO1B, ETAA1, ETFA, ETV5, EXT1, EZR, FAAP24, FAM114A2, FAM13A, FAM13B, FAM149A, FAM169A, FAM174B, FAM222B, FANCE, FAT1, FBXL5, FBXL7, FBXO11, FBXO9, FBXW11, FBXW2, FCER2, FCHO1, FEM1C, FER, FEZ2, FGD6, FGF9, FGFR1, FGFR4, FHOD3, FIP1L1, FLVCR2, FMR1, FNIP1, FOXO3, FPGT, FRAT1, FRG1, FRMD4B, FURIN, FUT2, FZD3, GAB1, GABPA, GABPB1, GALNT3, GAPVD1, GCA, GCC2, GCH1, GCOM1, GDF9, GFPT1, GFRA2, GGCX, GGH, GID8, GINS3, GJA9, GLCE, GLIPR1, GLT8D1, GLTP, GMCL1, GMFB, GNA14, GNAI1, GNG10, GNS, GOLGA2, GOLGA3, GOLGA4, GOLGA5, GOLGA6L4, GOLGA6L9, GOLGA8F, GOLGA8G, GOLPH3, GOLT1B, GORASP2, GOSR2, GPBP1L1, GPC1, GPD2, GPLD1, GPR107, GPR137B, GPR143, GPR37, GPR68, GPRASP3, GRB7, GRHL2, GRM8, GRSF1, GSDME, GTF2A1L, GTF2B, GTF2F2, GTF2H1, GTSE1, GYG1, H1-0, H1-1, H3-3A, H3-3B, HABP4, HAL, HAUS3, HAUS4, HAUS6, HBP1, HBS1L, HCN2, HDAC9, HDC, HDGFL3, HERC2, HERC3, HHEX, HHLA2, HIBCH, HIC2, HIF1AN, HIGD1A, HINT1, HIPK1, HIPK2, HIRIP3, HMGN4, HMGXB4, HNRNPH2, HNRNPH3, HNRNPK, HOMER2, HOXA2, HOXA7, HPRT1, HPS5, HSF2BP, HSPA1A, HSPA1B, HSPBAP1, ICA1, ICMT, IDS, IFNAR2, IFRD1, IFT25, IFT57, IFT74, IFT81, IGF2BP3, IGFBP1, IL13RA1, IL1RAPL1, IL4, ILRUN, ING3, INPP5E, INSIG1, INSIG2, INTS6, INTS7, IPO8, IQCB1, IQGAP1, IQGAP2, IRAG2, IREB2, IRF6, IRF8, ISL1, ISOC1, ITGA9, ITIH5, ITPR1, ITPRID2, ITSN1, ITSN2, IZUMO4, JAG1, JHY, KANSL2, KATNA1, KBTBD2, KBTBD4, KCNE4, KCNK5, KCTD13, KCTD3, KCTD5, KCTD7, KCTD9, KDELR2, KDM2A, KDM3A, KDM6A, KDM6B, KHSRP, KIAA0319, KIF18A, KIF23, KIF26B, KIF3A, KIF5B, KIFC3, KIT, KLF11, KLF5, KLHL2, KLHL20, KLHL24, KLHL26, KPNA3, KPNA6, KRAS, KRR1, KTN1, LAGE3, LAMB1, LAMC1, LAMP1, LAMP2, LAMTOR3, LAPTM4A, LARP4, LARP4B, LARP7, LBX2, LDHC, LEF1, LEPROTL1, LGALS8, LGMN, LHX2, LIG4, LILRA4, LIMA1, LIMK1, LIN7C, LIPG, LLGL2, LMAN2, LPGAT1, LRCH3, LRIG1, LRP6, LRRC1, LRRC17, LRRC42, LRRC49, LRRC8B, LRRTM4, LSM14B, LSM5, LTBP1, LTN1, LUC7L3, LYRM1, MAFG, MAK16, MANSC1, MAP2K1, MAP3K7CL, MAP4K5, MAP9, MAPK1IP1L, MAPKBP1, MAPRE3, MARCHF5, MARCHF7, MAT2B, MATN3, MBD4, MBIP, MCM9, MCTP1, MCUR1, MEAF6, MED13, MED13L, MED15, MED21, MED23, MED25, MED27, MED6, MED7, MED8, MEMO1, METAP2, METTL5, METTL9, MEX3D, MFAP3L, MFF, MFN1, MGA, MGAT2, MGAT4A, MGST2, MIA2, MIER2, MIIP, MIMS2, MINDY3, MIS18BP1, MITF, MKLN1, MKNK2, MKRN2, MLF1, MLH3, MLLT11, MLX, MMUT, MNT, MOB1A, MOB3B, MORF4L1, MOSPD2, MRGBP, MRNIP, MRPL18, MRPL44, MSH3, MSH5, MSL2, MSL3, MSX1, MSX2, MTAP, MTCP1, MTDH, MTF1, MTF2, MTM1, MTMR1, MTMR2, MTMR3, MTMR4, MTRR, MTUS1, MUC3A, MYBBP1A, MYCBP, MYNN, MYO10, MYO1B, MYO6, N4BP1, NAA11, NAA35, NAA40, NAALAD2, NAB1, NACC2, NADK, NAGPA, NBN, NCAPD2, NCAPD3, NCOA2, NCOA3, NCOA6, NDRG3, NECAP2, NEIL3, NEK1, NELFA, NELL1, NEO1, NET1, NF1, NFATC2IP, NFATC3, NFE2L3, NFRKB, NFYA, NFYC, NID2, NKAPD1, NKTR, NKX3-1, NPAT, NPC1, NPIPB15, NPIPB6, NPL, NR1H4, NR2C1, NR2E1, NR2F2, NRG1, NRIP3, NSG1, NSMCE4A, NTAN1, NTHL1, NUCB2, NUDT4, NUFIP1, NUMB, NUP42, NUP50, NUP98, OAT, OCA2, OGFOD1, OGG1, OGT, OR7E24, ORC5, OSBPL1A, OSBPL3, OSBPL8, OSR2, OSTM1, OTUD3, OTUD4, OTULINL, OXR1, OXSR1, OXT, PACSIN1, PAFAH2, PAIP1, PAIP2B, PAK2, PALM2AKAP2, PAN2, PANX1, PAOX, PARL, PARP12, PARP16, PARPBP, PASK, PBK, PCDH11X, PCDH11Y, PCF11, PCGF1, PCM1, PCMT1, PCMTD2, PCNP, PCNX4, PCOLCE2, PCSK5, PCTP, PDCD2, PDCD5, PDCL, PDE8B, PDGFRL, PDK1, PDPK1, PDS5A, PDS5B, PDXDC1, PELI1, PELP1, PER2, PER3, PEX1, PEX13, PEX3, PFDN4, PGCKA1, PGRMC2, PHF1, PHF14, PHF3, PHF8, PHLPP1, PHTF1, PHTF2, PIAS1, PIAS2, PIAS3, PIAS4, PIBF1, PICALM, PIGA, PIGB, PIGF, PIGV, PIK3C2B, PIK3CA, PIKFYVE, PIP4K2A, PIP4K2C, PIWIL1, PLAA, PLAG1, PLAGL1, PLAGL2, PLCB1, PLCB3, PLEK2, PLEKHB2, PLEKHF2, PLGRKT, PLK3, PLK4, PLS1, PMS1, PNRC2, PODNL1, POGLUT2, POGZ, POLB, POLG2, POLH, POLI, POLQ, POLR1G, POLR2C, POLR2D, POLR2K, POLR2M, POLR3G, POMZP3, POU2F1, POU4F1, POU4F2, PPARD, PPARGC1A, PPEF1, PPFIA1, PPIAL4G, PPIG, PPIL2, PPIP5K2, PPM1A, PPP1CB, PPP1R10, PPP1R12A, PPP1R3D, PPP2R5C, PPP3CA, PPP3CC, PPP3R1, PPP4R4, PPP6C, PPT2, PPWD1, PRDM10, PRDM2, PRDM4, PRELID3B, PREP, PREPL, PRIM2, PRKAR2A, PRKAR2B, PROSER1, PRPF3, PRPF38B, PRPS2, PRR14L, PRR16, PRRC1, PRRC2C, PSD3, PSEN2, PSMA7, PSMC3IP, PSMD2, PSMD5, PSMD9, PSME4, PTEN, PTN, PTP4A2, PTPN13, PTPN2, PTPN3, PTPRF, PTPRH, PTTG2, PUM2, PYROXD1, QKI, QTMAN, R3HDM4, RAB11A, RAB15, RAB1A, RAB20, RAB22A, RAB27A, RAB28, RAB29, RAB2A, RAB33B, RAB3GAP1, RAB3GAP2, RAB4A, RAB6A, RAB6C, RAB6D, RAB7A, RAB8B, RABEP1, RABGAP1, RABGEF1, RABGGTB, RAC1, RAD1, RAD51C, RAD54B, RAD54L2, RALBP1, RALGPS1, RANBP9, RAP1B, RAPGEF6, RB1CC1, RBBP5, RBBP7, RBL2, RBM12B, RBM22, RBM26, RBM34, RBM38, RBM48, RBM4B, RBMS2, RBMX2, RC3H2, RCAN1, RCBTB2, RCC1, RCOR1, RDX, RECQL, REV1, RGP1, RGPD3, RGPD5, RGPD6, RGS2, RHOT1, RIF1, RINT1, RIOK3, RIOX1, RIOX2, RIPK2, RMC1, RMND5A, RNF10, RNF111, RNF114, RNF126, RNF13, RNF14, RNF170, RNF24, RNF34, RNF38, RNF41, RNGTT, RPGR, RPH3AL, RPIA, RPL10L, RPL23, RPRD2, RPS25, RPS6KA5, RRAGC, RRN3, RRP7A, RSRC1, RSU1, RUNDC3B, RUNX1T1, SAMHD1, SAP30, SAR1A, SAV1, SAXO6, SBNO1, SCAF8, SCAMP1, SCCPDH, SCIN, SCLY, SCML1, SCML2, SCN1A, SCN5A, SCRIB, SCYL3, SDCBP, SDHC, SEC14L1, SEC22A, SEC23IP, SEC24A, SEC24B, SEC62, SECISBP2, SECISBP2L, SEPHS2, SEPTIN2, SERHL2, SERINC3, SERTAD3, SETD4, SETD6, SFI1, SFMBT1, SGMS1, SH2D4A, SH3BP5, SHCBP1, SHQ1, SIAH1, SIKE1, SIPA1L1, SIVA1, SKAP2, SKI, SKP1, SKP2, SLBP, SLC10A3, SLC11A2, SLC12A8, SLC18A2, SLC19A2, SLC25A14, SLC25A16, SLC25A17, SLC25A32, SLC25A44, SLC25A46, SLC26A6, SLC27A6, SLC29A1, SLC33A1, SLC35A1, SLC35A2, SLC35A3, SLC35A5, SLC35D1, SLC35D2, SLC35F5, SLC38A6, SLC39A14, SLC39A6, SLC4A7, SLC75A1, SLC7A7, SLC7A9, SLC9A1, SLCO3A1, SMAD1, SMAD2, SMAD3, SMAD4, SMAD5, SMARCA2, SMARCD1, SMC2, SMC4, SMCO4, SMG1, SMIM7, SMURF2, SNAPC1, SNIP1, SNW1, SNX16, SNX19, SNX2, SNX24, SNX4, SNX5, SOAT1, SOCS2, SOHLH2, SORBS1, SOS2, SOX13, SOX15, SOX30, SP2, SPAG16, SPAG6, SPATA2, SPCS2, SPIN1, SPN, SPOP, SPTLC1, SQSTM1, SREK1, SRSF11, SS18, SSR1, SSX2IP, ST7, ST8SIA1, STAG1, STAG3, STAM2, STAMBP, STARD7, STAU1, STEEP1, STIP1, STK24, STK32B, STK38, STON1-GTF2A1L, STX12, STX2, STX6, STX7, STX8, STXBP3, STXBP6, SUCO, SUGCT, SUMO1, SUMO2, SUN1, SUPV3L1, SWAP70, SYCP2, SYNJ1, SYNJ2, SYNJ2BP, SYPL1, SYT11, SYT17, TAB1, TAB2, TACC1, TACC2, TAF12, TAF1A, TAF1B, TAF4, TALDO1, TANK, TAOK3, TARBP1, TASL, TASOR, TASOR2, TASP1, TAT, TAX1BP1, TAX1BP3, TBC1D31, TBCC, TBCCD1, TBL1X, TCAF1, TCF20, TCF3, TCL1A, TCL1B, TCOF1, TCP1, TDRD1, TDRD7, TEAD1, TECPR2, TECTA, TENT4A, TENT5C, TES, TEX14, TFAP2B, TFDP1, TFE3, TFG, THAP1, THAP10, THBS4, THNSL1, THOC7, TIAM1, TICAM1, TIPARP, TIPRL, TJAP1, TJP1, TM2D1, TM2D3, TM9SF3, TMA16, TMC5, TMCC1, TMED2, TMEM106B, TMEM131, TMEM131L, TMEM14A, TMEM14B, TMEM168, TMEM184B, TMEM184C, TMEM212, TMEM231, TMEM248, TMEM38B, TMEM41B, TMEM50B, TMEM51, TMEM80, TMEM87A, TMEM9B, TMF1, TMPO, TMSB4X, TMSB4Y, TNFSF12, TNFSF12-TNFSF13, TNFSF13, TNIK, TNKS2, TNPO1, TNPO3, TNRC6B, TOB2, TOMM70, TOPORS, TOR1A, TOR1AIP2, TOR3A, TOX, TP53TG3, TP53TG3B, TP53TG3C, TP53TG3D, TP63, TPD52, TPD52L2, TPK1, TPP2, TPR, TRAF3IP2, TRAF6, TRAFD1, TRAK1, TRAK2, TRAM2, TRAPPC10, TRAPPC13, TRIM33, TRIM36, TRIM37, TRIM62, TRIO, TRIP11, TRIT1, TROAP, TRPA1, TRPC3, TSC22D2, TSG101, TSKU, TSNAX, TSPAN12, TSPAN15, TSPAN5, TSPAN9, TSPYL5, TSTD2, TTBK2, TTC33, TTF1, TUBA4B, TUBAL3, TUBD1, TUBG2, TUBGCP3, TULP3, TVP23B, TVP23C, TWF1, TWIST1, UAP1, UBA6, UBE2A, UBE2D3, UBE2N, UBE2W, UBE3A, UBE3B, UBFD1, UBR2, UBR7, UBXN4, UFL1, UFM1, UFSP2, UGCG, ULK2, UNC45A, UNC93A, UNKL, USB1, USF2, USP15, USP2, USP24, USP25, USP34, USP7, UTP14A, UTP14C, UXS1, VAMP4, VAMP7, VAV3, VEZF1, VEZT, VGLL4, VPS13A, VPS13B, VPS26C, VPS35L, VPS37B, VPS37C, VPS4B, VWA8, WAC, WASF1, WASHC2A, WASHC2C, WASHC4, WASL, WBP4, WDCP, WDR11, WDR26, WDR44, WDR45B, WDR47, WDR48, WDR70, WDR76, WFDC2, WHRN, WIPF2, WIPI2, WLS, WNK1, WRAP73, WRN, WWC2, XIAP, XRCC1, XRCC4, YBX2, YEATS4, YIPF6, YPEL5, YTHDC2, YWHAB, YWHAQ, YY1AP1, ZBED4, ZBTB10, ZBTB11, ZBTB14, ZBTB35, ZBTB39, ZBTB43, ZC3H14, ZC3H7A, ZC3H7B, ZCCHC14, ZCCHC2, ZDHHC13, ZDHHC7, ZFC3H1, ZFP30, ZFP64, ZFR, ZHX2, ZKSCAN7, ZMYM5, ZNF136, ZNF14, ZNF140, ZNF148, ZNF155, ZNF16, ZNF177, ZNF189, ZNF200, ZNF202, ZNF211, ZNF215, ZNF22, ZNF227, ZNF235, ZNF236, ZNF253, ZNF267, ZNF268, ZNF302, ZNF304, ZNF318, ZNF354A, ZNF395, ZNF43, ZNF44, ZNF443, ZNF451, ZNF468, ZNF492, ZNF528, ZNF562, ZNF574, ZNF611, ZNF652, ZNF654, ZNF675, ZNF701, ZNF768, ZNF799, ZNF821, ZNHIT6, ZP2, ZP3, ZSCAN26
